Paper: PMC9152328
Gene lists read by software from the paper's tables and supplementary files (Rummagene). Names were converted to human gene symbols, whatever the organism studied; row order is not kept.

Column: Table_1.xlsx-Supp_Table_1-Gene
Caption: 98 genes that affect immune regulation, redox, cancer growth, metastasis, hypoxia and angiogenesis ( **Supplementary Table 1**)  Expression profiles of 98 genes in lungs of mice treated with or without S100A8 in the presence/absence of orthotopic LLC tumors  Click here for additional data file
Genes (57): FGF2, MMP3, ICAM1, EGFR, CDH13, SMAD4, ARG1, S100A9, DUSP1, ARG2, KRT14, CDH1, S100A4, SOCS3, IL18, MMP9, PTGS2, ANXA5, MMP10, CADM1, HMOX1, HGF, SOD1, LCK, SIRT1, GPX1, IL2, IL13, AGER, COL10A1, KIT, KRT5, CXCR4, BCL2, CYBB, MST1, CDKN1A, STAT3, MUC1, MIF, IL4, IL10, PRDX1, COL11A1, TXN, CAV1, TIMP2, IL5, IDO1, MMP13, MAPK1, MMP2, ALOX12, S100A8, IL6, GSTM2, MKI67
